Paper: PMC6234987
Source: Rummagene, which extracts columns of genes from supplementary tables. Genes are given as human symbols even where the study used another organism, and not in the table's order.

Column: lctt-9-111.nxml--Fusion_partner
Caption: of chronologically published fusion partners in ALK-rearranged lung cancer with references is summarized in **Table 1**  Published fusion partners in ALK-rearranged lung cancerEML4TFGKIF5BKCL1PTPN3STRNHIP1TPRBIRC6DCTN1SQSTM1SOCS5CLIP4CLTCPRKAR1APPM1BEIF2AK3CRIM1GCC2DYSFITGAVVITPLEKHA7CUX1VKORC1L1
Genes (24): GCC2, TPR, DYSF, HIP1, CLTC, VIT, VKORC1L1, STRN, CUX1, TFG, PLEKHA7, CRIM1, SOCS5, DCTN1, EML4, ITGAV, BIRC6, PRKAR1A, PPM1B, SQSTM1, PTPN3, KIF5B, CLIP4, EIF2AK3
